Paper: PMC3700634
Source: Rummagene, which extracts columns of genes from supplementary tables. Genes are given as human symbols even where the study used another organism, and not in the table's order.

Column: nihms435903.nxml--VTA
Caption: same brain regions and genes were examined in female mice (n=5/group). As shown in **Table 2**  Gene Expression Summary and Statistics in FemalesGene expression results for male ventral tegmental area (VTA), prefrontal cortex (PFC), and nucleus accumbens. Summary of fold change, significance and p values are presented for HF and HF +recovery groups as compared to their age matched controlGENECOMTDATTHPFCDARPP-32DRD1DRD2NAC
Genes (7): CFP, COMT, DRD1, DRD2, PPP1R1B, SLC6A3, TH
